Paper: PMC11923994
Gene lists read by software from the paper's tables and supplementary files (Rummagene). Names were converted to human gene symbols, whatever the organism studied; row order is not kept.

Column: ADVS-12-2410795-s001.docx-1-Gene
Genes (5): GAPDH, IL6R, ACAN, COL2A1, SIRT1
